Paper: PMC9209773
Source: Rummagene, which extracts columns of genes from supplementary tables. Genes are given as human symbols even where the study used another organism, and not in the table's order.

Column: fnins-16-869081.nxml--Unnamed_0
Caption: SuperScriptTM III Reverse Transcriptase (Invitrogen, 18080-044), and amplified with gene-specific primers for the circRNAs (**Table 1**)  The primer sequence of the four differentially m6A-modified circRNAs and m6A-related enzymesmmu_circRNA_27268mmu_circRNA_29864mmu_circRNA_32905mmu_circRNA_20673METTL3METTL14FTOWTAPALKBH5YTHDF1YTHDF3
Genes (7): ALKBH5, FTO, METTL14, METTL3, WTAP, YTHDF1, YTHDF3
